Paper: PMC3691674
Source: Rummagene, which extracts columns of genes from supplementary tables. Genes are given as human symbols even where the study used another organism, and not in the table's order.

Column: 1471-2164-14-376-S2.xlsx-SupplementaryTable3-Supplementary_Table_3
Caption: with 1 nM sAPPα (the optimally neuroprotective concentration) or PBS for either 15 min, **2**  Additional file 2: Tables S1-S4Significantly expressed transcripts clusters following 15 min (Table S1), 2 h (Table S2) and 24 h (Table S3) sAPPα exposure. Table S4: Validation of selected differentially expressed genes by qPCR including associated p-values. Entries without gene symbols and titles have no annotations associated with these probe ids  Click here for file
Genes (70): ALDOB AOX1 ATP6V1E2 BHMT2 BMPER BPIFB3 BTNL8 CCDC112 CD80 CDV3 CLIC2 CNOT7 CRIP3 CXCR4 DCP1A DLEU7 DLL1 DRD2 EBI3 ELF1 ELOVL6 EXO1 FA2H FAM124B FAM181B FAT3 FBXO4 GREM2 GRTP1 H4C2 HDGFL1 HOXD3 HSF4 HSPA14 IFNB1 IFT88 ISG20L2 KRT31 LAX1 LYPLA2 MAGEA4 MCOLN3 MEX3D MUC15 NDUFV3 NRAP PGRMC2 PKP2 PLPP7 PPOX PTCH2 PTPRR RBM33 RGS18 RNF38 ROBO1 ROBO2 SGK1 SLAMF1 SREK1IP1 TAAR6 TCEA3 TNS4 WDR89 WNT10A WWC2 ZBED4 ZBTB12 ZIC5 ZNF18
